Paper: PMC3628782
Source: Rummagene, which extracts columns of genes from supplementary tables. Genes are given as human symbols even where the study used another organism, and not in the table's order.

Column: pone.0061991.pdf-0-Unnamed_2
Genes (30): CCL2, CCL20, CCL5, CCL7, CD70, CSF2, CX3CL1, CXCL1, CXCL2, CXCL3, CXCL6, CXCL8, EGR1, EGR2, EGR3, ICAM1, IL1A, NFKBIA, NFKBIZ, PTGS2, RELB, SELE, TNFAIP2, TNFAIP3, TNFAIP8, TNFRSF9, TNIP3, TRAF1, TXNIP, VCAM1
